Paper: PMC12339287
Gene lists read by software from the paper's tables and supplementary files (Rummagene). Names were converted to human gene symbols, whatever the organism studied; row order is not kept.

Column: wjon-16-04-347-s005.docx-0-Gene
Genes (5): AKT1 PIK3CA PTEN ESR1 ERBB2
